Paper: PMC11146744 (part 2 of 3)
Source: Rummagene, which extracts columns of genes from supplementary tables. Genes are given as human symbols even where the study used another organism, and not in the table's order.

Column: pone.0298965.s010.xls-S6_Table_-_RI-Unnamed_1
Genes (1423): AAAS, AAMP, ABCA2, ABCB6, ABCB8, ABCC5, ABCD4, ABCF3, ABHD14B, ABHD17A, ACAA1, ACAD11, ACAD8, ACAD9, ACADVL, ACCS, ACP2, ACP6, ACTB, ACTG1, ACTMAP, ACTR10, ACTR1B, ACTR3, ADA, ADAMTS1, ADARB1, ADCY6, AHCY, AKAP8L, AKR1B1, AKT1, AKT2, ALAD, ALDH3A2, ALKBH2, ALKBH6, AMBRA1, AMD1, AMZ2, ANAPC5, ANKHD1-EIF4EBP3, ANKRD11, ANKRD13B, ANKRD28, ANKRD52, ANKRD54, ANKZF1, ANXA4, ANXA5, ANXA6, AP1G2, AP3D1, APAF1, APBB1, APBB3, APC2, APEH, APEX1, AQR, ARAP1, ARF1, ARF5, ARFGAP1, ARFRP1, ARHGAP21, ARHGAP32, ARHGDIA, ARHGEF39, ARHGEF4, ARL16, ARL2, ARL4C, ARL6IP4, ARL8A, ARPC3, ARRDC1, ARSA, ASCC2, ATAD3B, ATF3, ATF4, ATG13, ATG16L2, ATG4B, ATG4D, ATG9A, ATP13A1, ATP5F1D, ATP5MC1, ATP6V0B, ATP7B, ATRIP, ATRX, ATXN2L, ATXN7L2, AUP1, AXIN1, AZIN2, B2M, B4GALNT4, B4GALT3, B9D1, BAP1, BAX, BAZ2A, BBS1, BBS2, BCKDHA, BCKDK, BCL2L11, BCLAF1, BCS1L, BDH2, BECN1, BHLHE40, BICD2, BIRC2, BIRC5, BLTP2, BMI1, BPHL, BRAT1, BRD2, BRD3OS, BRF1, BRMS1, BRPF1, BTF3, BTN3A3, BTNL9, BUD23, C14orf93, C1D, C1QTNF6, C1orf174, C1orf35, C21orf58, C9orf72, CAD, CALCOCO1, CALM3, CAMKV, CANT1, CAPN1, CAPN2, CAPRIN2, CARD8, CARM1, CARS1, CARS2, CASP2, CC2D1B, CCAR2, CCDC14, CCDC28B, CCDC88A, CCDC90B, CCHCR1, CCNB2, CCNDBP1, CCNK, CCNL2, CCS, CCT8, CD151, CD164, CD276, CD46, CD55, CDC16, CDC23, CDC37, CDC40, CDC42SE1, CDC45, CDCA3, CDCA5, CDCA7, CDIPT, CDK10, CDK16, CDK18, CDK2, CDK20, CDK4, CDK5RAP3, CENPT, CENPV, CENPX, CEP131, CEP170, CEP350, CEP83, CEP95, CERS2, CETN2, CFAP20, CFAP298, CFAP410, CFAP70, CHCHD5, CHCHD7, CHD4, CHID1, CHKB, CHMP2A, CHORDC1, CHTOP, CIAO1, CIRBP, CIZ1, CKB, CLCN7, CLK1, CLK3, CLK4, CLN3, CLPP, CLPTM1L, CLUH, CNBP, CNOT3, CNTROB, COASY, COG2, COG4, COL25A1, COMMD3, COMMD4, COMTD1, COP1, COPG1, COPS3, COPS5, COPS6, COQ10A, COQ6, COQ8A, COX4I1, CPLX1, CPNE1, CPNE2, CPNE3, CPSF1, CPSF7, CREB3, CREBZF, CRELD1, CRTC2, CSK, CSNK1D, CSNK1G2, CTDNEP1, CTPS1, CTSA, CTU2, CUEDC1, CUTA, CWC15, CXXC1, CYB5A, CYB5R1, CYB5R5, CYBA, CYP4V2, CYTH2, DALRD3, DAP3, DAXX, DBN1, DBNL, DCAF11, DCAF13, DCAF15, DCAF7, DCLRE1B, DCTN1, DCTN2, DCXR, DDB2, DDIT3, DDX11, DDX17, DDX19A, DDX23, DDX24, DDX27, DDX39A, DDX39B, DDX41, DDX46, DDX47, DDX5, DDX51, DDX55, DDX56, DEDD, DENND4B, DENND5A, DEPDC1, DERL3, DET1, DFFB, DGAT1, DGCR2, DGCR8, DGKZ, DHPS, DHRS1, DHRS13, DHX37, DHX38, DHX57, DHX9, DKC1, DLG1, DMAC2, DMKN, DNAJA3, DNAJB12, DNAJB2, DNAJC11, DNAJC2, DNAJC4, DNM1, DNMT1, DPAGT1, DPH1, DPH7, DPM2, DPP3, DRAP1, DRC4, DRG2, DSN1, DUS1L, DUS3L, DUSP28, DVL2, DVL3, DXO, DYNC1H1, DYNC1I2, DYNC1LI1, DYNLL1, DZIP3, E2F4, E4F1, ECH1, ECI2, ECSIT, EDC4, EDRF1, EED, EEF1A1, EEF1D, EEF2KMT, EFCAB7, EFHC1, EFTUD2, EGLN2, EIF1, EIF2A, EIF2B5, EIF3B, EIF3D, EIF3G, EIF3M, EIF4A1, EIF4A2, EIF4G1, EIF4G2, EIF5, EIF5A, EIF6, ELAC2, ELMOD3, ELOB, ELOVL1, ELP5, EMD, EME1, EMG1, EML2, EML3, ENDOV, ENO2, EPB41L2, ERCC2, ERCC3, ESPL1, ESYT1, EWSR1, EXOC3, EXOSC10, EXOSC2, EXOSC8, EXOSC9, F12, FADS3, FAF2, FAHD2A, FAHD2B, FAM133B, FAM135A, FAM219B, FAM234B, FAM3A, FAM50A, FANCI, FARSA, FASTK, FASTKD4, FBF1, FBL, FBRSL1, FBXL6, FBXO7, FBXO9, FBXW5, FCGRT, FDXR, FGFR1, FIBP, FKBP2, FLAD1, FLII, FLNB, FLOT1, FLT4, FN1, FNBP1L, FSAF1, FTH1, FTSJ1, FTSJ3, FUS, FXR1, FXYD5, G6PC3, GAK, GALT, GAPDH, GATD1, GATD3, GBA1, GCA, GCDH, GCH1, GDI2, GET4, GFUS, GGA2, GGA3, GGH, GGNBP2, GIGYF1, GIT1, GLG1, GLYCTK, GLYR1, GMPPA, GMPPB, GMPR2, GNAS, GNB2, GNL3, GOLGA2, GOLGA8A, GORASP1, GPAA1, GPAT4, GPATCH2L, GPATCH4, GPC1, GPS1, GPS2, GRINA, GRK2, GRN, GRSF1, GSTK1, GSTZ1, GTF2F1, GTF2H4, GTF3C1, GTF3C2, GTPBP2, GTPBP3, GTPBP4, GUK1, H2AZ1, H3-3B, HACL2, HAGHL, HAUS5, HAUS7, HAX1, HCFC1R1, HDAC1, HDAC3, HDAC6, HDGF, HDLBP, HECTD3, HELLS, HEMK2, HERC5, HERPUD2, HEXA, HGS, HIP1R, HIRIP3, HK1, HLA-B, HLA-C, HMBS, HMG20B, HMGA1, HMGN1, HMGN2, HMGXB3, HNRNPA1, HNRNPC, HNRNPH1, HNRNPH3, HNRNPLL, HNRNPM, HPS4, HRAS, HSD17B4, HSDL1, HSF1, HSP90B1, HSPA9, HSPE1, HTRA2, HTT, HYOU1, IBTK, ICAM3, ID1, IDH3B, IDH3G, IDI1, IFI30, IFRD2, IFT122, IFT140, IFT27, IFT43, IFT80, IK, IL17RB, ILF2, ILF3, ILK, ILKAP, IMP4, IMPDH2, ING4, INO80E, INPP5J, INPPL1, INTS11, INTS3, INTS6L, INTS8, INVS, IPO4, IQCC, IRAK1, IRF3, ISCU, ISYNA1, ITGA5, ITGB1BP1, ITPRID2, JMJD8, JTB, JUP, KATNB1, KAZN, KCTD19, KDM2B, KDM3A, KDM3B, KDM5C, KIF22, KIZ, KLC2, KLHDC2, KLHL21, KMT2D, KRI1, KRT18, KRTCAP2, KTN1, L3MBTL2, LAMB2, LAMP1, LARGE2, LARP1B, LARP4, LARP4B, LEMD2, LEMD3, LIG3, LIMD2, LIN37, LLGL1, LMNA, LOC102724159, LONP1, LPCAT4, LRCH4, LRP1, LRRC41, LRRC51, LSR, LSS, LTA4H, LUC7L, LYPLA2, LZTFL1, LZTR1, MACF1, MAD2L2, MAEA, MAF1, MAGED1, MAGED2, MAGOHB, MAN2A2, MAN2B1, MAN2C1, MANBA, MAP2K2, MAP2K7, MAP3K7, MAP4K2, MAPK15, MAPK8IP3, MARCHF6, MARS1, MAT2A, MAT2B, MATR3, MAU2, MCAM, MCM10, MCM3AP, MCM7, MCRIP2, MCRS1, MDK, MECR, MED12, MED13L, MED15, MED16, MED17, MED22, MED23, MED25, MED8, MEN1, METTL17, METTL22, METTL23, METTL25B, METTL2B, METTL3, MFAP2, MFF, MFN1, MGAT4B, MICU2, MIF4GD, MIIP, MINK1, MKNK2, MKRN1, MLF2, MLST8, MLX, MLXIP, MMS19, MMS22L, MOCS2, MOGS, MOK, MORF4L1, MOV10, MPDU1, MPP2, MPV17, MRNIP, MRPL2, MRPL20, MRPL23, MRPL28, MRPL4, MRPL52, MRPL55, MRPS18A, MRPS22, MRPS7, MRRF, MSL1, MSRB1, MTA1, MTA2, MTCH1, MTF2, MTG1, MTMR1, MTX1, MUS81, MUTYH, MVD, MXD3, MYBBP1A, MYL6, MYL6B, MYO18A, MYO9B, MZF1, NAA10, NAA25, NAA40, NABP2, NACA, NAGA, NAGK, NAPRT, NARF, NARS1, NAT9, NCAPD2, NCAPG2, NCAPH2, NCK1, NCKAP5L, NCKIPSD, NCLN, NCOR2, NDUFA10, NDUFAF7, NDUFB10, NDUFS2, NDUFS3, NDUFS7, NDUFV1, NECAB3, NECAP1, NECAP2, NEIL1, NEK9, NELFCD, NELFE, NELL2, NEURL4, NFATC4, NFE2L1, NFKBIA, NGDN, NID2, NIP7, NISCH, NIT1, NIT2, NKIRAS2, NKTR, NLK, NME3, NME4, NMRK1, NOC3L, NOL11, NOL8, NONO, NOP16, NOP2, NOP53, NOP56, NOSIP, NPAS2, NPC1, NPEPPS, NPRL2, NR1H2, NR2C1, NR2C2, NR2C2AP, NSD1, NSG1, NSMCE1, NSMF, NSUN5, NT5C, NT5C3B, NT5DC2, NUBP2, NUCB1, NUCLEOLIN, NUDT22, NUDT5, NUDT8, NUMA1, NUP160, NUP35, NUP54, NUP62, NUP85, NUP88, NXF1, OAZ1, OCEL1, OGT, ORC2, ORMDL1, OS9, OSGEPL1, OST4, OTUB1, OTUD5, OXA1L, OXSM, P2RX4, P3H1, P4HA2, PA2G4, PABPC1, PACS2, PAF1, PAN2, PARP1, PAX6, PAXX, PCBP2, PCCB, PCIF1, PCK2, PCNX2, PCSK7, PCYT1A, PCYT2, PDCD2L, PDCD6, PDGFC, PDHB, PDXDC1, PELP1, PEX1, PFAS, PFDN5, PFKL, PFKM, PGAP2, PGGHG, PHB2, PHF12, PHIP, PHKG2, PHPT1, PHYHD1, PI4KA, PIAS3, PICK1, PIDD1, PIEZO1, PIGH, PIGO, PIGQ, PIGS, PIH1D1, PILRB, PIN1, PINK1, PIP4P1, PITPNM1, PITRM1, PKD1, PKN1, PLD3, PLEKHH2, PLEKHJ1, PLOD3, PLPBP, PLPP5, PLSCR1, PML, PMM1, PMPCA, PNISR, PNKP, PNP, PNPLA2, PNPT1, PODXL, POFUT2, POGZ, POLD1, POLE3, POLM, POLR1C, POLR2G, POLR2I, POLR3C, POLR3GL, POMGNT1, POMT1, POMT2, POP5, POR, POT1, PPIA, PPIE, PPIL2, PPM1M, PPME1, PPOX, PPP1CA, PPP1R12C, PPP1R16A, PPP1R35, PPP2R1B, PPP2R2A, PPP2R3B, PPP4C, PPP5C, PQBP1, PRAME, PRC1, PREB, PRIM1, PRKAG1, PRKCSH, PRMT2, PRMT5, PRP4K, PRPF31, PRPF39, PRR11, PRR14, PRRC2A, PSMA1, PSMA4, PSMB4, PSMC1, PSMC3IP, PSMC4, PSMC5, PSMD10, PSMD12, PSMD13, PSMD2, PSMD4, PSMD8, PSME1, PSME2, PSRC1, PTBP1, PTCD3, PTCH1, PTGES2, PTGR2, PTK7, PTMA, PTP4A3, PTPN18, PTPRF, PTPRS, PTTG1, PWP2, PWWP3A, PYCR1, QARS1, QKI, QRICH1, QTRT1, R3HCC1, RAB24, RAB34, RABGGTA, RABGGTB, RABL6, RACK1, RAD23A, RAD9A, RALGDS, RAN, RANBP1, RANBP3, RANGRF, RASSF4, RAVER1, RBBP7, RBCK1, RBM25, RBM3, RBM33, RBM39, RBM41, RBM5, RBM6, RBM8A, RBMX, RC3H2, RCCD1, RECQL, RELA, RELL2, REPS1, RETREG2, REV1, REX1BD, RFNG, RFX5, RGP1, RHOC, RHOT2, RIOK1, RIOK3, RIPOR1, RLIG1, RMC1, RMND5B, RMP64, RNF123, RNF126, RNF167, RNF181, RNF213, RNF214, RNF220, RNF40, RNH1, ROBO3, RPAIN, RPL10, RPL10A, RPL12, RPL13, RPL13A, RPL14, RPL17, RPL18, RPL18A, RPL23, RPL28, RPL3, RPL30, RPL31, RPL37A, RPL38, RPL4, RPL7A, RPL8, RPL9, RPLP0, RPLP1, RPP21, RPP30, RPRD1A, RPS11, RPS15, RPS15A, RPS16, RPS17, RPS18, RPS2, RPS20, RPS21, RPS26, RPS27, RPS27A, RPS27L, RPS28, RPS3, RPS4X, RPS6KB1, RPS6KB2, RPS6KL1, RPS7, RPS9, RPSA, RRM2, RRP12, RSRC2, RSRP1, RTF2, RUSC1, RUVBL2, RWDD2B, S100A13, SAFB, SAMD8, SART1, SASS6, SAT2, SBF1, SCAMP2, SCARB1, SCRIB, SCYL1, SDC3, SDK1, SEC14L1, SEC23A, SEC24C, SELENBP1, SELENOM, SELENOP, SELENOS, SEPTIN3, SEPTIN5, SEPTIN7, SETD5, SETD6, SETDB1, SF1, SF3A2, SF3B1, SFI1, SFT2D1, SGSM2, SGSM3, SHC2, SHISA5, SHKBP1, SHMT2, SHPRH, SIGMAR1, SIRT2, SIRT6, SKIC2, SKIC3, SKIL, SLAIN2, SLC10A3, SLC12A4, SLC20A1, SLC22A5, SLC25A1, SLC25A11, SLC25A3, SLC25A37, SLC25A39, SLC29A1, SLC2A4RG, SLC33A2, SLC35A5, SLC35B1, SLC37A4, SLC39A9, SLC3A2, SLC41A3, SLC44A2, SLC52A2, SLC5A6, SLC75A1, SLC7A6, SLX4, SMARCA1, SMARCC2, SMARCD3, SMARCE1, SMPD4, SMYD2, SNAP23, SNCB, SNRNP25, SNRPA1, SNRPE, SNX17, SOCS2, SORBS3, SPAG5, SPSB3, SPTAN1, SREK1, SRP14, SRRM1, SRRM2, SRSF1, SRSF5, SRSF7, SSB, SSBP4, SSR4, SSRP1, SSX2IP, ST13, ST7L, STARD3, STARD3NL, STAT2, STAT5B, STAT6, STEAP2, STIL, STK11, STK16, STK40, STMN1, STOML2, STRN4, STUB1, STX10, STX16, STX18, STX4, STXBP2, SUGP2, SULF2, SUN1, SUN2, SUPT6H, SUPT7L, SYMPK, SYVN1, TAB3, TACO1, TAF1C, TAF1D, TAF6, TAF9B, TAFAZZIN, TAMM41, TAP1, TATDN1, TBC1D20, TBCA, TBL3, TCEA2, TCF25, TCF3, TCF4, TCOF1, TECR, TEDC2, TFAP2A, TFAP4, TGOLN2, THAP7, THOC1, THOC6, THOP1, TIAL1, TIMELESS, TIMM17B, TIMM21, TINF2, TJAP1, TKFC, TM7SF2, TMED9, TMEM138, TMEM141, TMEM147, TMEM161A, TMEM208, TMEM222, TMEM259, TMEM33, TMEM41B, TMEM80, TMEM94, TMEM98, TMUB2, TMX2, TNFRSF10B, TONSL, TOP3B, TOX4, TP53, TPCN1, TPM1, TPP1, TPR, TPRN, TRA2A, TRABD, TRAF4, TRAPPC11, TRAPPC13, TRAPPC4, TRAPPC6B, TRIM16, TRIM28, TRIM41, TRIM45, TRIP10, TRIP6, TRMT1, TRMT112, TRMT13, TRMU, TRNAU1AP, TRO, TROAP, TRPT1, TSEN2, TSEN34, TSEN54, TSLIG2, TSLIG3C, TSPAN17, TSPAN4, TSPYL2, TTC14, TTC19, TTC31, TTC5, TTLL3, TUBA1A, TUBA1B, TUBB6, TUBGCP4, TUBGCP6, UBA5, UBA52, UBE2D3, UBE2Q1, UBE2T, UBL5, UBQLN1, UBXN1, UBXN11, UBXN4, UBXN6, UCHL1, UCK1, UCKL1, UGP2, UHMK1, ULK3, UNC119, UNC45A, UNC50, UPF1, UQCRC1, UQCRQ, UROD, USF2, USP11, USP14, USP16, USP21, USP34, USP39, USP5, VAMP1, VARS1, VARS2, VCP, VDAC2, VEGFA, VIM, VPS16, VPS26C, VPS28, VPS51, VPS52, WAC, WDR11, WDR12, WDR19, WDR45, WDR46, WDR6, WDR62, WDR73, WDR74, WDR90, WDTC1, WHR1, WRAP53, WRAP73, XAB2, XBP1, XPNPEP1, XPO1, XPOT, XRCC1, YBX3, YDJC, YIF1A, YIF1B, YIPF3, YJU2B, ZBED11, ZBTB21, ZC3H14, ZC3H18, ZDHHC13, ZDHHC5, ZFAND1, ZFAND2B, ZFC3H1, ZFPL1, ZGPAT, ZKSCAN1, ZMIZ2, ZMYM2, ZNF12, ZNF248, ZNF438, ZNF593, ZNF598, ZNF655, ZNF692, ZNF711, ZNF76, ZNF789, ZNG1A, ZSWIM7, ZWINT, ZYX, ZZZ3

Column: pone.0298965.s010.xls-S6_Table_-_RI-Unnamed_2
Genes (1419): AAAS, AAMP, ABCA2, ABCB6, ABCB8, ABCC5, ABCD4, ABCF3, ABHD14B, ABHD17A, ACAA1, ACAD11, ACAD8, ACAD9, ACADVL, ACCS, ACP2, ACP6, ACTB, ACTG1, ACTMAP, ACTR10, ACTR1B, ACTR3, ADA, ADAMTS1, ADARB1, ADCY6, AHCY, AKAP8L, AKR1B1, AKT1, AKT2, ALAD, ALDH3A2, ALKBH2, ALKBH6, AMBRA1, AMD1, AMZ2, ANAPC5, ANKHD1-EIF4EBP3, ANKRD11, ANKRD13B, ANKRD28, ANKRD52, ANKRD54, ANKZF1, ANXA4, ANXA5, ANXA6, AP1G2, AP3D1, APAF1, APBB1, APBB3, APC2, APEH, APEX1, AQR, ARAP1, ARF1, ARF5, ARFGAP1, ARFRP1, ARHGAP21, ARHGAP32, ARHGDIA, ARHGEF39, ARHGEF4, ARL16, ARL2, ARL4C, ARL6IP4, ARL8A, ARPC3, ARRDC1, ARSA, ASCC2, ATAD3B, ATF3, ATF4, ATG13, ATG16L2, ATG4B, ATG4D, ATG9A, ATP13A1, ATP5F1D, ATP5MC1, ATP6V0B, ATP7B, ATRIP, ATRX, ATXN2L, ATXN7L2, AUP1, AXIN1, AZIN2, B2M, B4GALNT4, B4GALT3, B9D1, BAP1, BAX, BAZ2A, BBS1, BBS2, BCKDHA, BCKDK, BCL2L11, BCLAF1, BCS1L, BDH2, BECN1, BHLHE40, BICD2, BIRC2, BIRC5, BLTP2, BMI1, BPHL, BRAT1, BRD2, BRD3OS, BRF1, BRMS1, BRPF1, BTF3, BTN3A3, BTNL9, BUD23, C14orf93, C1D, C1QTNF6, C1orf174, C1orf35, C21orf58, C9orf72, CAD, CALCOCO1, CALM3, CAMKV, CANT1, CAPN1, CAPN2, CAPRIN2, CARD8, CARM1, CARS1, CARS2, CASP2, CC2D1B, CCAR2, CCDC14, CCDC28B, CCDC88A, CCDC90B, CCHCR1, CCNB2, CCNDBP1, CCNK, CCNL2, CCS, CCT8, CD151, CD164, CD276, CD46, CD55, CDC16, CDC23, CDC37, CDC40, CDC42SE1, CDC45, CDCA3, CDCA5, CDCA7, CDIPT, CDK10, CDK16, CDK18, CDK2, CDK20, CDK4, CDK5RAP3, CENPT, CENPV, CEP131, CEP170, CEP350, CEP83, CEP95, CERS2, CETN2, CFAP20, CFAP298, CFAP410, CFAP70, CHCHD5, CHCHD7, CHD4, CHID1, CHKB, CHMP2A, CHORDC1, CHTOP, CIAO1, CIRBP, CIZ1, CKB, CLCN7, CLK1, CLK3, CLK4, CLN3, CLPP, CLPTM1L, CLUH, CNBP, CNOT3, CNTROB, COASY, COG2, COG4, COL25A1, COMMD3, COMMD4, COMTD1, COP1, COPG1, COPS3, COPS5, COPS6, COQ10A, COQ6, COQ8A, COX4I1, CPLX1, CPNE1, CPNE2, CPNE3, CPSF1, CPSF7, CREB3, CREBZF, CRELD1, CRTC2, CSK, CSNK1D, CSNK1G2, CTDNEP1, CTPS1, CTSA, CTU2, CUEDC1, CUTA, CWC15, CXXC1, CYB5A, CYB5R1, CYB5R5, CYBA, CYP4V2, CYTH2, DALRD3, DAP3, DAXX, DBN1, DBNL, DCAF11, DCAF13, DCAF15, DCAF7, DCLRE1B, DCTN1, DCTN2, DCXR, DDB2, DDIT3, DDX11, DDX17, DDX19A, DDX23, DDX24, DDX27, DDX39A, DDX39B, DDX41, DDX46, DDX47, DDX5, DDX51, DDX55, DDX56, DEDD, DENND4B, DENND5A, DEPDC1, DERL3, DET1, DFFB, DGAT1, DGCR2, DGCR8, DGKZ, DHPS, DHRS1, DHRS13, DHX37, DHX38, DHX57, DHX9, DKC1, DLG1, DMAC2, DMKN, DNAJA3, DNAJB12, DNAJB2, DNAJC11, DNAJC2, DNAJC4, DNM1, DNMT1, DPAGT1, DPH1, DPH7, DPM2, DPP3, DRAP1, DRC4, DRG2, DSN1, DUS1L, DUS3L, DUSP28, DVL2, DVL3, DXO, DYNC1H1, DYNC1I2, DYNC1LI1, DYNLL1, DZIP3, E2F4, E4F1, ECH1, ECI2, ECSIT, EDC4, EDRF1, EED, EEF1A1, EEF1D, EEF2KMT, EFCAB7, EFHC1, EFTUD2, EGLN2, EIF1, EIF2A, EIF2B5, EIF3B, EIF3D, EIF3G, EIF3M, EIF4A1, EIF4A2, EIF4G1, EIF4G2, EIF5, EIF5A, EIF6, ELAC2, ELMOD3, ELOB, ELOVL1, ELP5, EMD, EME1, EMG1, EML2, EML3, ENDOV, ENO2, EPB41L2, ERCC2, ERCC3, ESPL1, ESYT1, EWSR1, EXOC3, EXOSC10, EXOSC2, EXOSC8, EXOSC9, F12, FADS3, FAF2, FAHD2A, FAHD2B, FAM133B, FAM135A, FAM219B, FAM234B, FAM3A, FAM50A, FANCI, FARSA, FASTK, FASTKD4, FBF1, FBL, FBRSL1, FBXL6, FBXO7, FBXO9, FBXW5, FCGRT, FDXR, FGFR1, FIBP, FKBP2, FLAD1, FLII, FLNB, FLOT1, FLT4, FN1, FNBP1L, FSAF1, FTH1, FTSJ1, FTSJ3, FUS, FXR1, FXYD5, G6PC3, GAK, GALT, GAPDH, GATD1, GATD3, GBA1, GCA, GCDH, GCH1, GDI2, GET4, GFUS, GGA2, GGA3, GGH, GGNBP2, GIGYF1, GIT1, GLG1, GLYCTK, GLYR1, GMPPA, GMPPB, GMPR2, GNAS, GNB2, GNL3, GOLGA2, GOLGA8A, GORASP1, GPAA1, GPAT4, GPATCH2L, GPATCH4, GPC1, GPS1, GPS2, GRINA, GRK2, GRN, GRSF1, GSTK1, GSTZ1, GTF2F1, GTF2H4, GTF3C1, GTF3C2, GTPBP2, GTPBP3, GTPBP4, GUK1, H2AZ1, H3-3B, HACL2, HAGHL, HAUS5, HAUS7, HAX1, HCFC1R1, HDAC1, HDAC3, HDAC6, HDGF, HDLBP, HECTD3, HELLS, HEMK2, HERC5, HERPUD2, HEXA, HGS, HIP1R, HIRIP3, HK1, HLA-B, HLA-C, HMBS, HMG20B, HMGA1, HMGN1, HMGN2, HMGXB3, HNRNPA1, HNRNPC, HNRNPH1, HNRNPH3, HNRNPLL, HNRNPM, HPS4, HRAS, HSD17B4, HSDL1, HSF1, HSP90B1, HSPA9, HSPE1, HTRA2, HTT, HYOU1, IBTK, ICAM3, ID1, IDH3B, IDH3G, IDI1, IFI30, IFRD2, IFT122, IFT140, IFT27, IFT43, IFT80, IK, IL17RB, ILF2, ILF3, ILK, ILKAP, IMP4, IMPDH2, ING4, INO80E, INPP5J, INPPL1, INTS11, INTS3, INTS6L, INTS8, INVS, IPO4, IQCC, IRAK1, IRF3, ISCU, ISYNA1, ITGA5, ITGB1BP1, ITPRID2, JMJD8, JTB, JUP, KATNB1, KAZN, KCTD19, KDM2B, KDM3A, KDM3B, KDM5C, KIF22, KIZ, KLC2, KLHDC2, KLHL21, KMT2D, KRI1, KRT18, KRTCAP2, KTN1, L3MBTL2, LAMB2, LAMP1, LARGE2, LARP1B, LARP4, LARP4B, LEMD2, LEMD3, LIG3, LIMD2, LIN37, LLGL1, LMNA, LONP1, LPCAT4, LRCH4, LRP1, LRRC41, LRTOMT, LSR, LSS, LTA4H, LUC7L, LYPLA2, LZTFL1, LZTR1, MACF1, MAD2L2, MAEA, MAF1, MAGED1, MAGED2, MAGOHB, MAN2A2, MAN2B1, MAN2C1, MANBA, MAP2K2, MAP2K7, MAP3K7, MAP4K2, MAPK15, MAPK8IP3, MARCHF6, MAT2A, MAT2B, MATR3, MAU2, MCAM, MCM10, MCM3AP, MCM7, MCRIP2, MCRS1, MDK, MECR, MED12, MED13L, MED15, MED16, MED17, MED22, MED23, MED25, MED8, MEN1, METTL17, METTL22, METTL23, METTL25B, METTL2B, METTL3, MFAP2, MFF, MFN1, MGAT4B, MICU2, MIF4GD, MIIP, MINK1, MKNK2, MKRN1, MLF2, MLST8, MLX, MLXIP, MMS19, MMS22L, MOCS2, MOGS, MOK, MORF4L1, MOV10, MPDU1, MPP2, MPV17, MRNIP, MRPL2, MRPL20, MRPL23, MRPL28, MRPL4, MRPL52, MRPL55, MRPS18A, MRPS22, MRPS7, MRRF, MSL1, MSRB1, MTA1, MTA2, MTCH1, MTF2, MTG1, MTMR1, MTX1, MUS81, MUTYH, MVD, MXD3, MYBBP1A, MYL6, MYL6B, MYO18A, MYO9B, MZF1, NAA10, NAA25, NAA40, NABP2, NACA, NAGA, NAGK, NAPRT, NARF, NARS1, NAT9, NCAPD2, NCAPG2, NCAPH2, NCK1, NCKAP5L, NCKIPSD, NCLN, NCOR2, NDUFA10, NDUFAF7, NDUFB10, NDUFS2, NDUFS3, NDUFS7, NDUFV1, NECAB3, NECAP1, NECAP2, NEIL1, NEK9, NELFCD, NELFE, NELL2, NEURL4, NFATC4, NFE2L1, NFKBIA, NGDN, NID2, NIP7, NISCH, NIT1, NIT2, NKIRAS2, NKTR, NLK, NME3, NME4, NMRK1, NOC3L, NOL11, NOL8, NONO, NOP16, NOP2, NOP53, NOP56, NOSIP, NPAS2, NPC1, NPEPPS, NPRL2, NR1H2, NR2C1, NR2C2, NR2C2AP, NSD1, NSG1, NSMCE1, NSMF, NSUN5, NT5C, NT5C3B, NT5DC2, NUBP2, NUCB1, NUCLEOLIN, NUDT22, NUDT5, NUDT8, NUMA1, NUP160, NUP35, NUP54, NUP62, NUP85, NUP88, NXF1, OAZ1, OCEL1, OGT, ORC2, ORMDL1, OS9, OSGEPL1, OST4, OTUB1, OTUD5, OXA1L, OXSM, P2RX4, P3H1, P4HA2, PA2G4, PABPC1, PACS2, PAF1, PAN2, PARP1, PAX6, PAXX, PCBP2, PCCB, PCIF1, PCK2, PCNX2, PCSK7, PCYT1A, PCYT2, PDCD2L, PDCD6, PDGFC, PDHB, PDXDC1, PELP1, PEX1, PFAS, PFDN5, PFKL, PFKM, PGAP2, PGGHG, PHB2, PHF12, PHIP, PHKG2, PHPT1, PHYHD1, PI4KA, PIAS3, PICK1, PIDD1, PIEZO1, PIGH, PIGO, PIGQ, PIGS, PIH1D1, PILRB, PIN1, PINK1, PIP4P1, PITPNM1, PITRM1, PKD1, PKN1, PLD3, PLEKHH2, PLEKHJ1, PLOD3, PLPBP, PLPP5, PLSCR1, PML, PMM1, PMPCA, PNISR, PNKP, PNP, PNPLA2, PNPT1, PODXL, POFUT2, POGZ, POLD1, POLE3, POLM, POLR1C, POLR2G, POLR2I, POLR3C, POLR3GL, POMGNT1, POMT1, POMT2, POP5, POR, POT1, PPIA, PPIE, PPIL2, PPM1M, PPME1, PPOX, PPP1CA, PPP1R12C, PPP1R16A, PPP1R35, PPP2R1B, PPP2R2A, PPP2R3B, PPP4C, PPP5C, PQBP1, PRAME, PRC1, PREB, PRIM1, PRKAG1, PRKCSH, PRMT2, PRMT5, PRP4K, PRPF31, PRPF39, PRR11, PRR14, PRRC2A, PSMA1, PSMA4, PSMB4, PSMC1, PSMC3IP, PSMC4, PSMC5, PSMD10, PSMD12, PSMD13, PSMD2, PSMD4, PSMD8, PSME1, PSME2, PSRC1, PTBP1, PTCD3, PTCH1, PTGES2, PTGR2, PTK7, PTMA, PTP4A3, PTPN18, PTPRF, PTPRS, PTTG1, PWP2, PYCR1, QKI, QRICH1, QTRT1, R3HCC1, RAB24, RAB34, RABGGTA, RABGGTB, RABL6, RACK1, RAD23A, RAD9A, RALGDS, RAN, RANBP1, RANBP3, RANGRF, RASSF4, RAVER1, RBBP7, RBCK1, RBM25, RBM3, RBM33, RBM39, RBM41, RBM5, RBM6, RBM8A, RBMX, RC3H2, RCCD1, RECQL, RELA, RELL2, REPS1, RETREG2, REV1, REX1BD, RFNG, RFX5, RGP1, RHOC, RHOT2, RIOK1, RIOK3, RIPOR1, RLIG1, RMC1, RMND5B, RMP64, RNF123, RNF126, RNF167, RNF181, RNF213, RNF214, RNF220, RNF40, RNH1, ROBO3, RPAIN, RPL10, RPL10A, RPL12, RPL13, RPL13A, RPL14, RPL17, RPL18, RPL18A, RPL23, RPL28, RPL3, RPL30, RPL31, RPL37A, RPL38, RPL4, RPL7A, RPL8, RPL9, RPLP0, RPLP1, RPP21, RPP30, RPRD1A, RPS11, RPS15, RPS15A, RPS16, RPS17, RPS18, RPS2, RPS20, RPS21, RPS26, RPS27, RPS27A, RPS27L, RPS28, RPS3, RPS4X, RPS6KB1, RPS6KB2, RPS6KL1, RPS7, RPS9, RPSA, RRM2, RRP12, RSRC2, RSRP1, RTF2, RUSC1, RUVBL2, RWDD2B, S100A13, SAFB, SAMD8, SART1, SASS6, SAT2, SBF1, SCAMP2, SCARB1, SCRIB, SCYL1, SDC3, SDK1, SEC14L1, SEC23A, SEC24C, SELENBP1, SELENOM, SELENOP, SELENOS, SEPTIN3, SEPTIN5, SEPTIN7, SETD5, SETD6, SETDB1, SF1, SF3A2, SF3B1, SFI1, SFT2D1, SGSM2, SGSM3, SHC2, SHISA5, SHKBP1, SHMT2, SHPRH, SIGMAR1, SIRT2, SIRT6, SKIC2, SKIC3, SKIL, SLAIN2, SLC10A3, SLC12A4, SLC20A1, SLC22A5, SLC25A1, SLC25A11, SLC25A3, SLC25A37, SLC25A39, SLC29A1, SLC2A4RG, SLC33A2, SLC35A5, SLC35B1, SLC37A4, SLC39A9, SLC3A2, SLC41A3, SLC44A2, SLC52A2, SLC5A6, SLC75A1, SLC7A6, SLX4, SMARCA1, SMARCC2, SMARCD3, SMARCE1, SMPD4, SMYD2, SNAP23, SNCB, SNRNP25, SNRPA1, SNRPE, SNX17, SOCS2, SOD2, SORBS3, SPAG5, SPSB3, SPTAN1, SREK1, SRP14, SRRM1, SRRM2, SRSF1, SRSF5, SRSF7, SSB, SSBP4, SSR4, SSRP1, SSX2IP, ST13, ST7L, STARD3, STARD3NL, STAT2, STAT5B, STAT6, STEAP2, STIL, STK11, STK16, STK40, STMN1, STOML2, STRN4, STUB1, STX10, STX16, STX18, STX4, STXBP2, SUGP2, SULF2, SUN1, SUN2, SUPT6H, SUPT7L, SYMPK, SYVN1, TAB3, TACO1, TAF1C, TAF1D, TAF6, TAF9B, TAMM41, TAP1, TATDN1, TBC1D20, TBCA, TBL3, TCEA2, TCF25, TCF3, TCF4, TCOF1, TECR, TEDC2, TFAP2A, TFAP4, TGOLN2, THAP7, THOC1, THOC6, THOP1, TIAL1, TIMELESS, TIMM17B, TIMM21, TINF2, TJAP1, TKFC, TM7SF2, TMED9, TMEM138, TMEM141, TMEM147, TMEM161A, TMEM208, TMEM222, TMEM259, TMEM33, TMEM41B, TMEM80, TMEM94, TMEM98, TMUB2, TMX2, TNFRSF10B, TONSL, TOP3B, TOX4, TP53, TPCN1, TPM1, TPP1, TPR, TPRN, TRA2A, TRABD, TRAF4, TRAPPC11, TRAPPC13, TRAPPC4, TRAPPC6B, TRIM16, TRIM28, TRIM41, TRIM45, TRIP10, TRIP6, TRMT1, TRMT112, TRMT13, TRMU, TRNAU1AP, TRO, TROAP, TRPT1, TSEN2, TSEN34, TSEN54, TSLIG2, TSLIG3C, TSPAN17, TSPAN4, TSPYL2, TTC14, TTC19, TTC31, TTC5, TTLL3, TUBA1A, TUBA1B, TUBB6, TUBGCP4, TUBGCP6, UBA5, UBA52, UBE2D3, UBE2Q1, UBE2T, UBL5, UBQLN1, UBXN1, UBXN11, UBXN4, UBXN6, UCHL1, UCK1, UCKL1, UGP2, UHMK1, ULK3, UNC119, UNC45A, UNC50, UPF1, UQCRC1, UQCRQ, UROD, USF2, USP11, USP14, USP16, USP21, USP34, USP39, USP5, VAMP1, VARS1, VARS2, VCP, VDAC2, VEGFA, VIM, VPS16, VPS26C, VPS28, VPS51, VPS52, WAC, WDR11, WDR12, WDR19, WDR45, WDR46, WDR6, WDR62, WDR73, WDR74, WDR90, WDTC1, WHR1, WRAP53, WRAP73, XAB2, XBP1, XPNPEP1, XPO1, XPOT, XRCC1, YBX3, YDJC, YIF1A, YIF1B, YIPF3, YJU2B, ZBED11, ZBTB21, ZC3H14, ZC3H18, ZDHHC13, ZDHHC5, ZFAND1, ZFAND2B, ZFC3H1, ZFPL1, ZGPAT, ZKSCAN1, ZMIZ2, ZMYM2, ZNF12, ZNF248, ZNF286A, ZNF438, ZNF593, ZNF598, ZNF655, ZNF692, ZNF711, ZNF76, ZNF789, ZNG1A, ZSWIM7, ZWINT, ZYX, ZZZ3

Column: pone.0298965.s011.xls-S7_Table_-_A3SS-Unnamed_1
Genes (1117): AAAS, AARSD1, ABCF1, ABI1, ABI2, ACAD11, ACADM, ACADVL, ACIN1, ACTG1, ACTMAP, ACTR6, ADAM19, ADCY3, ADIPOR1, ADSL, AFDN, AGFG1, AK1, AKR1B1, AKT2, ALDH1L2, ALG12, ALG8, ALKBH6, AMZ2, ANAPC15, ANAPC5, ANKHD1, ANKHD1-EIF4EBP3, ANKS6, AP1B1, AP1G2, AP2S1, AP3D1, APBB1, APEH, APH1A, APRT, APTX, ARF4, ARF5, ARFGAP2, ARFIP2, ARHGAP11A, ARHGDIA, ARIH1, ARL16, ARL6IP4, ARNT, ARRB2, ASNS, ASNSD1, ASPH, ATF6B, ATG9A, ATIC, ATP13A1, ATP13A2, ATP2C1, ATP5F1A, ATP5F1D, ATP5MC1, ATP5MC2, ATP5MC3, ATP5MF, ATP5PB, ATP5PO, ATP6V0D1, ATXN2L, AUP1, AURKB, B4GALT3, B9D1, BABAM1, BACC1, BAG6, BAP1, BAZ2A, BBS2, BCKDK, BCL2L12, BCLAF1, BCR, BCS1L, BEX3, BIRC5, BPHL, BRD1, BRD2, BRD7, BRD8, BSDC1, BTN2A2, BZW2, C12orf75, C1orf35, C5orf22, CAD, CALCOCO2, CALD1, CALM1, CALM3, CANX, CAP1, CAPNS1, CARM1, CASC3, CAST, CBR1, CBX3, CBY1, CCDC14, CCDC51, CCDC74A, CCHCR1, CCNB1, CCNC, CCNDBP1, CCNH, CCNL2, CCNQ, CCS, CCT3, CCT7, CD276, CD320, CD46, CD63, CD99, CDC25A, CDC27, CDC37, CDCA3, CDCA5, CDCA7L, CDK10, CDK16, CDK5RAP3, CDKN3, CDV3, CELF1, CENPK, CENPO, CENPT, CENPV, CEP170, CEP350, CERS2, CHCHD6, CHCHD7, CHD1L, CHD4, CHD8, CHMP4A, CHORDC1, CHTF18, CHTOP, CHURC1, CIAPIN1, CIB1, CIRBP, CIZ1, CKAP2, CKB, CKMT1B, CLCC1, CLDND1, CLINT1, CLK1, CLK2, CLK3, CLPTM1L, CNBP, CNIH4, CNOT1, CNOT2, CNOT3, COG4, COL6A2, COMMD3, COMMD4, COMT, COPA, COPE, COPS2, COPS3, COPS5, COPS8, CORO1B, CORO7-PAM16, COX11, COX4I1, CPNE1, CPSF4, CPSF7, CS, CSE1L, CSK, CSNK1D, CSTF2, CTBP2, CTDNEP1, CTDSP2, CTNNB1, CTNND1, CTTN, CUTA, CWF19L1, CYP2R1, DAP3, DAZAP1, DBF4, DBN1, DBNL, DCTN1, DCTN2, DCTN3, DCXR, DDB1, DDB2, DDHD2, DDX11, DDX18, DDX19A, DDX23, DDX24, DDX27, DDX39A, DDX39B, DDX3X, DDX41, DDX42, DDX49, DDX5, DDX54, DDX55, DDX56, DEF8, DERA, DGKZ, DHCR7, DHPS, DHX36, DICER1, DLD, DLST, DMKN, DNAJA2, DNAJC10, DNAJC21, DNAJC4, DNAJC7, DNMT1, DNPEP, DONSON, DOT1L, DPAGT1, DPH1, DPH5, DPM1, DRAP1, DSN1, DUS1L, DUS3L, DUT, DVL2, DVL3, DXO, DYNC1I2, DYNC1LI2, EBP, ECH1, ECI2, ECT2, EDF1, EEF1A1, EEF1D, EFTUD2, EI24, EIF2B2, EIF2B4, EIF3B, EIF3D, EIF3E, EIF3G, EIF3I, EIF4A1, EIF4A2, EIF4B, EIF4G1, EIF4G3, EIF5, EIF5A, ELOB, ELOVL1, ELP2, EMC1, EMC9, EME1, ENTPD6, ENTREP3, ENY2, EPN1, EPN2, ERC1, ERCC3, ERFE, ERGIC1, ERGIC2, ERGIC3, ERI2, ERVK3-1, ESRRA, ESYT1, EWSR1, EXO1, EXOC5, EXOSC2, EXOSC8, FAM193B, FAM219B, FAM234A, FAM3A, FAM53C, FANCI, FASTK, FBLN1, FBXO21, FBXW5, FDPS, FECH, FHOD1, FKBP8, FLII, FLNA, FLOT1, FLT4, FMR1, FN1, FOXRED1, FPGS, FTH1, FTSJ1, FUBP1, FUS, FUZ, FZR1, G3BP1, G6PD, GAA, GALK1, GALNT11, GALT, GART, GATAD2A, GCAT, GCOM1, GDI1, GFUS, GGA2, GIGYF2, GLOD4, GLTP, GLYR1, GMPPA, GMPR2, GNAS, GNL3, GOLGA7, GPAA1, GPAT4, GPATCH4, GPBP1, GPN3, GPR108, GPS1, GPS2, GPSM2, GPX4, GPX8, GRN, GSPT1, GSTK1, GSTP1, GSTZ1, GTF2A2, GTF2H3, GTF3A, GTPBP3, GUCD1, GUK1, H3-3B, HACL2, HAUS4, HAX1, HCFC1, HDDC3, HDGFL2, HDLBP, HEATR6, HES6, HEXA, HGS, HINT2, HLA-C, HLTF, HM13, HMBS, HMG20A, HMG20B, HMGN1, HMGN2, HMGN5, HNRNPC, HNRNPH1, HNRNPR, HNRNPUL1, HOMER2, HOXC6, HSD17B4, HSP90AB1, HTRA2, HYOU1, IAH1, ICE2, IDH3A, IDH3B, IFRD2, IGF2BP2, IGSF8, IK, ILF2, ILF3, ILK, IMMT, IMPDH1, INO80B, INO80E, INPPL1, INTS11, INTS13, INTS14, INTU, IPO4, IRAK1, IRAK1BP1, IST1, ISYNA1, ITFG1, ITGB1BP1, ITSN1, JTB, KAT5, KATNB1, KDM1A, KDM1B, KDM2B, KDM5C, KIF22, KIF2C, KIZ, KLC1, KMT2A, KNSTRN, KNTC1, KPNA2, KRI1, KRTCAP2, KTN1, LAMB1, LAMTOR4, LAPTM4B, LARGE2, LARP1, LARP4, LETMD1, LIMD2, LONP1, LRBA, LRPAP1, LRWD1, LSG1, LSM14B, LSM7, LSM8, LTA4H, LY6E, LYPLA1, LYPLA2, MACROH2A1, MAGED2, MAN2A2, MAN2B1, MAN2C1, MANEAL, MAP2K7, MAP4K4, MAP7D1, MAPK9, MARCHF6, MARK3, MARS1, MATK, MATR3, MBD3, MBD6, MCM2, MCM4, MCM8, MCRS1, MECOM, MED16, MED24, METAP1, METAP2, METTL17, METTL26, METTL3, METTL5, MFF, MGAT4B, MGRN1, MIB1, MIEF1, MINK1, MKNK2, MLLT10, MLST8, MLX, MMAB, MMS19, MOCS2, MORF4L2, MPDU1, MPHOSPH9, MPI, MPV17, MRNIP, MRPL11, MRPL21, MRPL22, MRPL37, MRPL39, MRPL55, MRPL58, MRPL9, MRPS11, MRPS18B, MRPS2, MRPS22, MRPS33, MRPS34, MRS2, MSI2, MTA1, MTAP, MTFP1, MTFR1L, MTG1, MTX2, MVD, MYBBP1A, MYL6, MYO19, MZT2A, NAA15, NAA20, NACA, NAE1, NAP1L1, NAP1L4, NASP, NAT9, NAXE, NCAPD3, NCAPG, NCAPG2, NCAPH2, NCBP2, NCKIPSD, NCLN, NCOR1, NCOR2, NDUFA10, NDUFS7, NDUFV1, NEK2, NELFE, NFE2L1, NFYC, NIT2, NKAPD1, NKIRAS2, NLRX1, NME1, NOC2L, NOLC1, NOP16, NOP2, NOP56, NOSIP, NPEPPS, NPL, NPRL2, NRGN, NSD2, NSFL1C, NSUN5, NT5C, NT5DC2, NTHL1, NUBP2, NUDT4, NUDT5, NUP107, NUP188, NUP205, NUP214, NUP85, NUP88, NUSAP1, NXF1, ODC1, OGA, OGFOD1, OGT, ORC2, ORC3, OS9, OST4, OTUB1, PAAF1, PABIR2, PABPC1, PACSIN3, PAF1, PAM16, PAPOLA, PARP2, PBK, PBRM1, PCBP2, PCCB, PCED1A, PCGF3, PCMTD2, PDAP1, PDCD2, PDCD4, PDCD6IP, PDHA1, PDHB, PDLIM5, PDLIM7, PDS5A, PDXK, PES1, PEX11B, PEX5, PFAS, PFDN5, PFKL, PFN2, PGD, PGGHG, PHB2, PHF10, PHF23, PHF6, PHKG2, PICALM, PIGH, PIGT, PIGU, PIH1D1, PIK3R2, PILRB, PIP5K1A, PITRM1, PKMYT1, PKP4, PLAGL1, PLD3, PLEKHM2, PLRG1, PLXND1, PMF1, PMPCB, POFUT2, POLA2, POLD1, POLD2, POLDIP3, POLE, POLR2E, POLR3E, POLRMT, POP4, POU2F1, PPAT, PPHLN1, PPIE, PPIG, PPP1R7, PPP2R2D, PPP2R5D, PPP4C, PPP4R2, PPP4R3A, PPP6R3, PPT1, PPT2, PPWD1, PQBP1, PRELID1, PRELID3B, PRKAG1, PRKAR1A, PRKCB, PRKCSH, PRMT5, PRP4K, PRPF31, PRPSAP2, PRR13, PRRC2C, PSAP, PSIP1, PSMA3, PSMA4, PSMA6, PSMA7, PSMB3, PSMB4, PSMC1, PSMC3IP, PSMC4, PSMD2, PSMD9, PSME1, PSME2, PSME3, PSPH, PSRC1, PTBP1, PTCD3, PTGES2, PTGR2, PTMA, PTMS, PTOV1, PTPRF, PTPRU, PUM1, PUSL1, PWP1, PYCR1, QARS1, QKI, QPCTL, QTRT1, RAB34, RAB4A, RAB5A, RAB8A, RABAC1, RABL6, RACK1, RAD23A, RAD54L, RALGAPB, RAN, RANBP1, RANBP3, RANGRF, RAP1B, RBBP7, RBFOX2, RBM17, RBM23, RBM26, RBM33, RBM39, RBM42, RBM5, RBM7, RBM8A, RBMX, RECQL4, REEP2, RELA, REPS1, RER1, REX1BD, REXO2, RFC1, RFC2, RFC4, RFXANK, RHOT2, RIOK1, RITA1, RMDN1, RMP64, RNASET2, RNF10, RNF126, RNF138, RNF181, RNF220, RNF8, RNH1, ROBO1, RPAIN, RPE, RPF2, RPL10A, RPL13A, RPL15, RPL18, RPL22L1, RPL27A, RPL3, RPL30, RPL32, RPL4, RPL9, RPLP0, RPP21, RPS13, RPS15, RPS15A, RPS16, RPS2, RPS21, RPS25, RPS27A, RPS3, RPS3A, RPS6KB2, RPS7, RPS9, RPUSD3, RRM1, RRP7A, RSL1D1, RSRC2, RSRP1, RTCA, RTRAF, RUSC1, RUVBL1, RUVBL2, RWDD4, SAAL1, SAFB, SAP30BP, SART3, SBF1, SC5D, SCAF11, SCAF4, SCAMP3, SCPEP1, SCRIB, SCRN2, SCYL1, SDCBP, SEC31A, SEC62, SECISBP2, SEL1L, SELENBP1, SELENOK, SEPTIN2, SEPTIN8, SERBP1, SERF2, SERPINF1, SETD5, SETD6, SETDB1, SF1, SF3B2, SFXN1, SH2B1, SH3PXD2B, SHISA5, SHMT2, SKIC8, SLBP, SLC11A2, SLC19A1, SLC20A1, SLC25A10, SLC25A39, SLC25A4, SLC29A2, SLC35A2, SLC35B1, SLC37A3, SLC39A3, SLC44A1, SLC75A1, SLIRP, SMARCA4, SMARCC2, SMARCD3, SMARCE1, SMC4, SMIM19, SMNDC1, SMPD4, SMYD2, SNAP23, SNF8, SNRPB, SNRPD1, SNTB2, SNX1, SNX2, SNX5, SON, SORD, SPAG5, SPAG9, SPCS2, SPDL1, SREK1, SRP68, SRPK1, SRRM1, SRRT, SRSF10, SRSF11, SRSF5, SSR1, SSR2, ST6GALNAC6, STAU1, STK11, STK25, STK26, STRADB, STRN4, STUB1, STX10, STX16, STX4, STX5, SUGP2, SUMF2, SUMO1, SUN1, SUPT20H, SUPT7L, SURF4, TACC3, TAF1C, TAF1D, TALDO1, TARBP2, TARDBP, TARS1, TASOR, TBL2, TCEA2, TCEAL4, TCF3, TCOF1, TCP1, TDRKH, TECR, TELO2, TFAP4, TFDP1, TFDP2, THG1L, THOC2, THOP1, TIAL1, TIMELESS, TIMM44, TLE3, TM7SF2, TM7SF3, TM9SF1, TMBIM6, TMED4, TMEM134, TMEM141, TMEM147, TMEM161A, TMEM179B, TMEM259, TMEM39A, TMEM39B, TMEM41B, TMEM50B, TMEM9, TMX2, TNPO1, TNPO2, TONSL, TOP1MT, TOP3B, TOPBP1, TP53, TPGS2, TPR, TPT1, TRA2B, TRABD, TRAF4, TRAF7, TRAP1, TRAPPC2L, TRAPPC3, TRAPPC4, TRAPPC8, TRIM28, TRIM41, TRIP12, TRMT1, TRMT112, TRMT2A, TROAP, TRPT1, TRRAP, TSEN2, TSLIG1, TSNAX, TTC14, TTC19, TTK, TTLL4, TUBGCP2, TUBGCP6, TXN2, UAP1, UBA1, UBA52, UBAP2L, UBE2D3, UBE2O, UBE2T, UBL4A, UBQLN4, UBXN1, UCHL1, UCHL5, UCK1, UFSP2, ULK3, UNC45A, UNG, UQCR11, UROD, USF2, USP10, USP34, USP39, USP48, USP5, UTP18, UTP4, VAC14, VARS2, VEGFB, VMP1, VPS28, VPS51, WAC, WDR11, WDR18, WDR41, WDR45, WDR45B, WDR54, WDR75, WDR77, WDR83OS, WRNIP1, WSB1, XPNPEP1, XPO1, XPO5, XRCC3, XRCC5, XRCC6, YARS2, YIPF3, YJEFN3, YTHDC1, YWHAZ, YY1AP1, ZBTB44, ZC3H11A, ZC3H14, ZC3HC1, ZFAND1, ZFAND6, ZNF106, ZNF24, ZNF410, ZNF513, ZNF559, ZNF598, ZNF664, ZNF711, ZNF839, ZNHIT3, ZSWIM8, ZUP1, ZW10, ZWINT
